Paper: PMC5873442
Source: Rummagene, which extracts columns of genes from supplementary tables. Genes are given as human symbols even where the study used another organism, and not in the table's order.

Column: INZ2-13-152-s002.xls-Table_S2-Table_S2_Analyses_of_selective_pressure_on_the_branch_of_the_giant_panda_and_or_red_panda_for_17_TAS2R_genes
Caption: Supporting Information  Click here for additional data file
Genes (13): TAS2R39, TAS2R41, TAS2R40, TAS2R42, TAS2R9, TAS2R8, TAS2R1, TAS2R10, TAS2R5, TAS2R38, TAS2R3, TAS2R4, TAS2R7
